Gene lists read by software from the paper's tables and supplementary files (Rummagene). Names were converted to human gene symbols, whatever the organism studied; row order is not kept.

Genes (6): CD4, CD44, ICOS, IL7R, MRC1, SIGLEC1
Column: mmc1.pdf-3-CD335_Nkp46

Paper: PMC10973599
